Paper: PMC6420317
Source: Rummagene, which extracts columns of genes from supplementary tables. Genes are given as human symbols even where the study used another organism, and not in the table's order.

Column: elife-41927-supp2.xlsx-File_S2-MT_Gene; elife-41927-supp1.xlsx-File_S1-MT_Gene; elife-41927.nxml--MT_gene
Caption: library size. Repeating association analyses as before, 63/64 associations remain significant at FDR 5% (**Supplementary file 2**)  Details of trans-genome associations when calculating TPM values for mitochondrial-encoded genes using the total number of reads mapping to the mitochondrial genome
Genes (12): MT-CO2, MT-ND5, MT-ND2, MT-ND3, MT-ND4, MT-ND4L, MT-ND6, MT-CYB, MT-CO3, MT-CO1, MT-ATP6, MT-ND1

Column: elife-41927-supp1.xlsx-File_S1-Nuclear_Gene_Annotation
Caption: expression at FDR 5% (range of FDR corrected p-values: 0.046 – 8 × 10−26, **Supplementary file 1**)  Significant associations between nuclear genetic variants and the expression levels of genes encoded in the mitochondrial genome.See Materials and methods for a description of the calculation of different permutation P values
Genes (22): MTPAP, FASTKD4, GCNT3, KLHL23, TENM2, ANKS1B, PKIA, DSCAM, PNPT1, PRORP, COL24A1, BCAT1, DLC1, TRIM22, MRPS35, LONP1, TEK, LRPPRC, UBOX5, FLT1, URGCP-MRPS24, ADTRP

Column: elife-41927.nxml--Mediation_Mitochondrial_Gene
Caption: the mitochondrial trans-genome eQTLs (Figure 3A, example association shown in Figure 2B and C, **Table 2**)  Significant associations between nuclear genetic variants and the expression levels of genes encoded in the mitochondrial genome that replicate in independent tissue matched datasets.Point-wise permutation P values were generated by extrapolating from the underlying beta distribution (see Materials and methods)LRPPRCPNPT1TBRG4-UBOX5
Genes (7): PNPT1, FASTKD4, MTPAP, PRORP, LRPPRC, FASTKD1, MRPS35

Column: elife-41927.nxml--Mediation_other_nuclear_gene
Genes (5): PPP2R3C, CCM2, CFAP36, FLT1, MYRF

Column: elife-41927.nxml--MT
Genes (7): MT-CO3, MT-CO2, MT-CO1, MT-ND1, MT-ND6, MT-ND5, MT-ND4
